Source: Rummagene, which extracts columns of genes from supplementary tables. Genes are given as human symbols even where the study used another organism, and not in the table's order.

Genes (12): ARID1A, BIRC2, CD274, CD300E, JAK2, NLRP3, PDCD4, SMOX, TLR4, TRAF3, TSPOAP1, VOPP1
Column: fmed-09-1009021.nxml--Target
Caption: H. pylori infection, contributing to the immune escape of H. pylori and ultimately GC (**Table 1**)  The regulation of miRNAs on inflammation and immune response in H. pylori-related gastric cancerIKK-ε, SMAD2, and FADDThe protein kinase A inhibitor alpha (PKIalpha)MyD88ARID1ANLRP3JAK2-STAT3JAK2PD-L1B7-H1BIRC2BZRAP1ECOPTRAF3PDCD4SMOXCD300ECD44v9LTβR/NF-κBTLR4

Paper: PMC9606473
